Paper: PMC8634693
Gene lists read by software from the paper's tables and supplementary files (Rummagene). Names were converted to human gene symbols, whatever the organism studied; row order is not kept.

Column: main.pdf-5-Compds; main.nxml--Image_33
Caption: in the inhibitory activity with IC50 values of 1.55 μM and 1.81 μM, respectively (**Table 3**)  Inhibitory activities of C1–C7 against SARS-CoV-2 3CLproCompdsC1C2C3C4C5C6C7disulfiram
Genes (6): C3, C7, C6, C4A, C2, C5

Column: mmc1.docx-0-CYP
Caption: Multimedia component 1
Genes (8): CYP1A2, CYP3A4, CYP2A6, CYP2C19, CYP2C9, CYP2E1, CYP2C8, CYP2D6
